Paper: PMC9886283 (part 132 of 238)
Gene lists read by software from the paper's tables and supplementary files (Rummagene). Names were converted to human gene symbols, whatever the organism studied; row order is not kept.

Column: Table1.XLSX-target_module_dn_symbol-Unnamed_88
Caption: Click here for additional data file
Genes (2378): ABCA2 ABCB4 ABCC4 ABCD1 ABCF3 ABHD10 ABHD18 ABLIM3 ABR ACAA1 ACACA ACADS ACAT2 ACE ACKR4 ACLY ACOT11 ACOT13 ACOT7 ACOT8 ACOT9 ACOX3 ACP5 ACSF2 ACSL1 ACTB ACTN4 ACTR1B ADAM17 ADAM19 ADAM30 ADAMTSL4 ADAR ADARB2 ADAT1 ADCY6 ADGRB1 ADGRB3 ADGRE5 ADGRG1 ADGRL1 ADI1 ADM ADM2 ADPGK ADRA2C ADRB1 ADTRP AEBP1 AFAP1 AFDN AFG3L2 AFTPH AGFG2 AGPAT4 AGPS AHDC1 AHI1 AIDA AIM2 AIMP1 AIMP2 AJAP1 AK1 AK2 AK5 AKAP17A AKR1A1 AKR1B1 AKR7A2 AKT1 AKT3 ALAS1 ALDH1A2 ALDH2 ALDH4A1 ALDH7A1 ALDOA ALG3 ALG6 ALOX12 AMD1 AMIGO2 AMPD1 AMZ2 ANAPC1 ANKEF1 ANKMY1 ANKRA2 ANO2 ANP32A ANP32E ANXA11 ANXA4 ANXA7 ANXA9 AP2S1 AP3B2 AP5Z1 APAF1 APBB2 APC APEX1 API5 APMAP APOBEC2 APOBR APOL3 ARB2A ARCN1 ARF1 ARF3 ARF4 ARF5 ARFIP2 ARHGAP1 ARHGAP10 ARHGAP19 ARHGAP22 ARHGAP26 ARHGDIA ARHGEF5 ARID1A ARID4B ARID5A ARL14 ARL4C ARL6IP1 ARL6IP4 ARL6IP5 ARMC1 ARMCX2 ARMCX4 ARMH3 ARNT2 ARPC1A ARPC5 ARPC5L ARPP19 ARSB ASAP2 ASB1 ASB13 ASCC3 ASF1B ASGR1 ASH1L ASIC3 ASNS ASPM ASPN ASPSCR1 ATF4 ATF5 ATF6 ATG12 ATG4B ATIC ATOSB ATP10D ATP13A1 ATP13A2 ATP1B1 ATP1B2 ATP1B3 ATP2A3 ATP5F1A ATP5F1B ATP5IF1 ATP5MC1 ATP5ME ATP5PO ATP6V1C1 ATP6V1D ATP6V1F ATPAF2 ATR ATRN ATRNL1 AUP1 AURKA AURKB AVEN B3GALT2 B3GAT1 B3GAT3 B4GALT4 B4GAT1 BAAT BAG1 BAG6 BAIAP3 BANF1 BARD1 BASP1 BBC3 BCAP31 BCL10 BCL11A BCL2L2 BCL9 BDH2 BEAN1 BECN1 BEGAIN BEST1 BEX4 BHLHE40 BHMT2 BID BIRC5 BLCAP BLM BLMH BLTP2 BLTP3B BLVRA BMI1 BMP4 BMS1 BNIP1 BNIP3L BOP1 BRCA1 BRCC3 BRD3OS BRD8 BRIX1 BRMS1 BRPF1 BRSK2 BST2 BTAF1 BTBD2 BTF3 BTG3 BTN2A1 BTN2A2 BTN3A2 BUB1 BUD23 C10orf95 C12orf43 C14orf132 C1GALT1C1 C1QB C1QBP C1QTNF1 C1orf21 C1orf216 C1orf35 C1orf54 CA10 CA5B CA6 CAB39 CACFD1 CACNG2 CAD CALU CAMLG CAMSAP2 CANT1 CAP2 CAPNS1 CAPZA2 CAPZB CARD10 CASC3 CASP5 CAST CAT CAVIN1 CBFB CBR1 CBR3 CBX1 CBX5 CBX6 CBX7 CCDC121 CCDC177 CCDC186 CCDC51 CCDC68 CCDC92 CCL4 CCNA2 CCNB1 CCNB1IP1 CCND1 CCNF CCNH CCNL2 CCPG1 CCS CCT2 CCT5 CCT6A CCT6B CD14 CD151 CD200 CD209 CD300C CD320 CD37 CD48 CD55 CD59 CD74 CD81 CD86 CD8A CD9 CDADC1 CDC123 CDC20 CDC25B CDC25C CDC42EP2 CDC42EP4 CDC45 CDC6 CDCA8 CDH13 CDH2 CDH4 CDH5 CDH8 CDIP1 CDK1 CDK18 CDK2AP1 CDK5R2 CDKN1A CDKN2D CDKN3 CDS2 CDYL CEBPB CEMIP2 CEND1 CENPA CENPC CENPF CENPM CEP104 CEP15 CEP350 CEP55 CERK CERS2 CERS4 CERT1 CFAP46 CFDP1 CHAC1 CHCHD3 CHCHD7 CHD5 CHD8 CHEK2 CHERP CHL1 CHMP1B CHMP4A CHMP7 CHRNA10 CHST8 CIRBP CIZ1 CKAP2 CKAP5 CKS2 CLBA1 CLCA4 CLDN10 CLEC5A CLIC1 CLIC2 CLIC4 CLIC5 CLINT1 CLK2 CLK4 CLN6 CLN8 CLSTN1 CLTA CLTC CLTCL1 CLUL1 CMC2 CNDP2 CNGA1 CNNM1 CNP CNR2 CNTNAP1 COA1 COA3 COASY COG4 COIL COL5A3 COL6A1 COL8A2 COL9A1 COL9A2 COL9A3 COLGALT1 COLQ COMMD4 COMT COPB1 COPB2 COPE COPS3 COPS6 COPZ1 COPZ2 COQ3 COQ9 CORO1B CORO1C CORO2A CORO2B COTL1 COX10 COX5A COX5B COX6B1 COX7A1 COX8A COXFA4L2 CPE CPLX2 CPNE3 CPNE7 CPSF4 CPT1A CRADD CREB1 CREB3 CREB3L1 CRK CRKL CROCC CRTAP CRTC1 CRTC3 CRYL1 CRYM CRYZ CSF2RA CSF2RB CSK CSRNP2 CSRP1 CSTF1 CTC1 CTNND1 CTPS2 CTR9 CTSD CTSK CTSL CUEDC1 CUL7 CWC25 CXCL1 CXCL12 CXCL8 CXXC4 CYB5B CYB5R4 CYBA CYC1 CYCS CYLD CYP1B1 CYP2J2 CYP4B1 CYREN CYTH4 DACT1 DAG1 DALRD3 DAPP1 DARS1 DBF4 DCAF10 DCK DCLRE1B DCLRE1C DCP2 DCTD DCTN3 DCX DCXR DDAH1 DDB1 DDHD2 DDR1 DDX27 DDX3Y DDX46 DDX54 DDX56 DEK DENND1B DENND4A DEPP1 DERA DET1 DFFA DHCR24 DHCR7 DHDDS DHFR DHPS DHRS7 DHRS7B DHX15 DHX40 DIMT1 DIRAS2 DIS3 DKC1 DLC1 DLD DLG2 DLGAP1 DLST DMTN DNAAF1 DNAAF11 DNAAF5 DNAH17 DNAH6 DNAH7 DNAI7 DNAJA2 DNAJA3 DNAJB1 DNAJB5 DNAJB9 DNAJC1 DNAJC11 DNAJC15 DNAJC24 DNAJC3 DNAJC9 DNASE1 DNASE2 DNM1 DNM1L DNMT3B DOCK3 DOCK4 DOLK DPH2 DPH5 DPM2 DPM3 DPYSL2 DRAP1 DTL DTX3 DTYMK DUSP11 DUSP14 DYNC2H1 DYNC2I1 DYNC2LI1 DYNLL1 DZANK1 E2F1 E2F8 E4F1 EBP ECH1 ECHDC1 ECI1 ECI2 EDC3 EDRF1 EED EEF1A1 EEF1AKMT3 EEF1B2 EEF1D EFCC1 EFHC1 EFHD2 EFNB3 EFR3A EFR3B EGF EGFR EGLN1 EGR3 EHF EHMT1 EIF1 EIF2B2 EIF3B EIF3E EIF3G EIF3J EIF3L EIF4A3 EIF4EBP1 EIF5 ELAC2 ELOVL1 EMC1 EMC7 EMC8 EMC9 EML1 EML3 EMSY EN1 ENC1 ENOX2 ENTPD1 ENTPD7 ENTREP3 ENY2 EP300 EPB41L5 EPHB1 EPM2A ERCC6L ERG28 ERGIC2 ERH ERI2 ERN1 ERO1A ERO1B ERP29 ESM1 ESPL1 ESR1 ESR2 ETF1 ETFB EVI2A EXO1 EXOSC4 EXOSC9 EYA3 EZH1 EZH2 F10 FAAP100 FABP5 FADD FADS1 FAIM2 FAM107A FAM110B FAM111A FAM149B1 FAM162A FAM168B FAM174B FAM193B FAM216A FANCI FASN FBL FBLN5 FBP1 FBXL18 FBXO2 FBXO21 FBXO5 FBXW4 FCGBP FCGR2B FCHSD2 FCRL2 FDFT1 FERRY3 FEZF2 FFAR3 FGF12 FGF14 FGF5 FGF9 FGFBP1 FH FHL2 FIG4 FKBP1A FKBP2 FKBP3 FKBP8 FKRP FLAD1 FLII FLNB FLOT1 FLVCR2 FMO1 FMR1 FNTA FOLR3 FOXD2 FOXM1 FOXO3 FOXP3 FPR3 FRG1 FRMPD4 FSTL1 FTL FTSJ3 FUBP1 FUBP3 FUT8 FXYD5 FXYD6 FZD9 G3BP1 GAA GAB1 GAB2 GABPB1 GABRA1 GABRA3 GADD45G GADD45GIP1 GAK GAL3ST4 GALC GALNT1 GALNT10 GANAB GART GASK1B GATA6 GATAD2A GATD3 GATM GCK GCKR GCLM GDF10 GDF15 GDI1 GDPD2 GEMIN4 GEMIN6 GFAP GFPT1 GFUS GGCT GGCX GGH GID4 GIMAP4 GIN1 GINS2 GIT2 GK3 GLB1 GLG1 GLI3 GLOD4 GLS GLS2 GLT8D1 GLUD2 GLYAT GLYR1 GMFB GMFG GMPR GNA12 GNA13 GNA15 GNAI2 GNAS GNAZ GNB2 GNB5 GNPDA1 GOLGA3 GOLM1 GOLT1B GORASP2 GOSR1 GOT2 GPALPP1 GPATCH2 GPBP1L1 GPC1 GPI GPLD1 GPM6B GPR157 GPR161 GPR20 GPR85 GPS1 GPT GPX2 GRAMD1C GRB7 GRIK4 GRIN2C GRM3 GRM5 GRN GRP GRSF1 GRWD1 GSS GSTA1 GSTA3 GSTM4 GSTP1 GTPBP3 GTPBP8 GTSE1 GUSB GYS1 H1-2 H2AC6 H2AX H2BC12 H2BC21 H3-3B H6PD HAAO HAL HBP1 HCFC1 HDAC1 HDDC2 HDHD3 HDLBP HEATR3 HEG1 HEXA HIC2 HIF1AN HIGD2A HIKESHI HINFP HIPK2 HIVEP2 HJURP HK1 HK3 HLX HMCES HMG20B HMGB1 HMGB2 HMGCS1 HMGN5 HMMR HMOX1 HNRNPA1 HNRNPA2B1 HNRNPA3 HNRNPC HNRNPM HNRNPR HOMER3 HPN HPSE HR HRAS HRH3 HROB HS2ST1 HSD17B10 HSD17B11 HSD17B6 HSF1 HSF4 HSP90AA1 HSPA12A HSPA13 HSPA2 HSPA8 HSPB1 HSPB7 HSPD1 HTATIP2 HTATSF1 HTR1E HTR2B IARS2 ICA1 ICAM5 ICMT ICOSLG IDH3A IDI1 IFI35 IFNAR1 IFRD2 IFT140 IFT38 IFT74 IGBP1 IGF2R IGSF1 IGSF9B IL12RB2 IL16 IL17RC IL1R1 IL20RA IL21R IL36R IMP4 IMPA2 IMPDH1 INA INCENP INF2 INO80B INPP4A INSIG1 INSM1 IPCEF1 IPO13 IQCB1 IQCE IQGAP2 IQSEC1 IQSEC3 IRAK1 IRF5 IRF8 IRS2 ISYNA1 ITFG1 ITGA2 ITGAL ITGAM ITGB1 ITGB1BP1 ITGB1BP2 ITGB2 ITGB3BP ITGB5 ITPKC ITPR1 ITPR2 ITPR3 ITSN2 IZUMO4 JADE1 JAK3 JCAD JHY JMJD6 JPH2 JPT1 JUN KANK2 KAT7 KATNIP KBTBD2 KCND2 KCNIP2 KCNJ8 KCNK10 KCNMA1 KCNMB3 KCNN3 KCTD20 KDELR2 KDELR3 KDM1A KDM2A KDM3A KDM4B KDM5B KDM5C KDM6A KEAP1 KERA KHDRBS1 KHSRP KIAA0319L KIAA0513 KIF14 KIF15 KIF17 KIF1B KIF20A KIF2C KIFBP KLHDC3 KLHDC4 KLHL12 KLHL22 KLHL24 KLHL27 KLK1 KLK13 KLK7 KLKB1 KLRB1 KLRG1 KNTC1 KPNA2 KRI1 KRT10 KRT14 KRT18 KRT2 KRT32 KRT37 KRT7 KRT8 KTN1 KYAT1 LAGE3 LAIR1 LAMC1 LAMP3 LAMTOR2 LAMTOR3 LAP3 LAPTM4A LARP1 LARS2 LAX1 LBR LDHB LETMD1 LGALS3BP LGALS4 LHCGR LIG1 LIMCH1 LIMK2 LIN37 LIN7A LMAN2L LMNB1 LMNB2 LMO1 LPAR2 LPAR6 LPGAT1 LPIN2 LRCH3 LRP10 LRPAP1 LRRC14 LSAMP LSM2 LSM3 LSM4 LSM5 LSM6 LSS LST1 LTA4H LTBP3 LTBR LUC7L2 LY6G5C LY6G6C LY96 LYL1 LYPLA1 LZTR1 MACIR MACO1 MAD2L1 MAK16 MALT1 MAML1 MAN1A1 MAN1C1 MAN2A2 MAN2B1 MAN2C1 MANF MAP1LC3B MAP2K1 MAP2K2 MAP2K7 MAP3K4 MAP3K6 MAP3K7 MAP4 MAP4K3 MAP4K5 MAPK1 MAPK11 MAPK1IP1L MAPK9 MAPKAP1 MAPKAPK2 MAPKAPK3 MAPRE3 MARCKSL1 MATCAP2 MAU2 MBNL2 MBOAT7 MBTD1 MCM2 MCM3 MCM4 MCM5 MCPH1 MCRS1 MDFIC MDN1 ME1 MED1 MED16 MED17 MED24 MED25 MED6 MED8 MEF2D MEST MET METAP1 METTL17 METTL5 METTL8 MFAP3L MFSD6 MGAT1 MGAT2 MGST2 MICALL1 MID2 MIF MKLN1 MKRN2 MLF2 MLYCD MMP12 MMP15 MMP17 MMP2 MMRN1 MNAT1 MOB3B MOCS3 MOG MPC2 MPHOSPH9 MPI MPPED1 MPRIP MPZL1 MRAS MRC2 MRFAP1L1 MRPL12 MRPL16 MRPL17 MRPL19 MRPL20 MRPL23 MRPL3 MRPL39 MRPL4 MRPL42 MRPL48 MRPL58 MRPS11 MRPS12 MRPS14 MRPS16 MRPS18B MRPS2 MRPS30 MRPS33 MRPS35 MRPS7 MRTO4 MS4A2 MSH6 MSR1 MSRB2 MT1E MT1X MT2A MTA1 MTCH2 MTG1 MTHFD1 MTHFD2 MTHFSD MTM1 MTMR12 MTSS1 MTSS2 MUS81 MXD3 MYBL1 MYC MYDGF MYH10 MYH14 MYH7B MYL12B MYL6B MYLK MYO10 MYO15B MYO1D MYOC MYOM1 MYRIP MZB1 MZT2A N4BP2L1 N4BP2L2 N4BP3 NAA15 NAA50 NAALADL1 NABP2 NADSYN1 NAE1 NAGPA NANS NAP1L1 NAP1L2 NAP1L4 NARF NAT9 NCAPD3 NCAPG NCAPG2 NCBP2 NCBP3 NCLN NCOA4 NCOR2 NDC80 NDN NDRG3 NDUFA3 NDUFAF1 NDUFB1 NDUFB11 NDUFB5 NDUFB8 NDUFS4 NDUFS7 NDUFS8 NDUFV1 NEB NECAP1 NEDD4L NEFH NEK9 NENF NET1 NETO2 NEU1 NEURL1 NEUROD2 NFASC NFIX NFKB1 NFYC NHERF1 NIN NINL NIPSNAP1 NIPSNAP2 NIPSNAP3B NISCH NIT1 NKAPD1 NLE1 NME4 NME7 NNAT NNMT NOAZFP NOC2L NOC3L NOC4L NOCT NOL11 NOL8 NOLC1 NOP16 NOP56 NOSIP NOTCH2 NPC2 NPDC1 NPEPL1 NPEPPS NPIPA1 NPM1 NPM3 NPRL3 NPTX1 NQO1 NR2E1 NR2F2 NR2F6 NR6A1 NRAS NRDC NRDE2 NRIP1 NRL NRP2 NRSN2 NRXN2 NRXN3 NSD2 NSDHL NSL1 NSMCE4A NT5DC2 NTAQ1 NTM NTSR2 NUAK1 NUBP1 NUDCD3 NUDT13 NUDT9 NUP62 NUP85 NUP93 NUPR1 NUSAP1 NVL OAS3 OAZ2 ODF2 OGDH OLFML3 OMD ORC2 ORC5 ORC6 ORMDL2 OSBPL9 OSMR OTUD4 OXLD1 OXSM OXSR1 P2RX4 P2RY1 P2RY2 P3H2 P4HA1 PA2G4 PAAF1 PABPC4 PACC1 PACRG PAFAH1B1 PAFAH1B3 PAICS PAK5 PAM16 PAOX PAPSS2 PARP1 PARP12 PARP2 PARP4 PARVB PASK PATZ1 PAXIP1 PBK PCDH12 PCDH7 PCDH8 PCDH9 PCDHA9 PCDHB12 PCGF2 PCK1 PCK2 PCMT1 PCNA PCNX1 PCSK6 PCYT1B PDCD1LG2 PDCD2 PDCD5 PDE1C PDE5A PDGFB PDGFRB PDHB PDLIM5 PDP1 PDPN PDPR PDS5A PDSS2 PDYN PDZD8 PDZRN3 PEBP1 PEG10 PELI2 PELP1 PEX1 PEX10 PEX2 PEX5L PFAS PFDN6 PFKFB4 PFKL PFKP PFN1 PGBD5 PGF PGGT1B PGM1 PGM5 PGPEP1 PGRMC1 PHACTR4 PHB1 PHC3 PHF20L1 PHGDH PHKA2 PHKB PHLDA3 PI4K2A PIAS2 PIAS4 PIK3C2G PIK3C3 PIK3R4 PIM1 PIN1 PINK1 PIP4K2B PIP4K2C PITRM1 PJA2 PKMYT1 PKN1 PLA2G15 PLA2G4A PLA2G6 PLCG2 PLCH2 PLEKHB1 PLEKHG6 PLEKHM1 PLEKHO1 PLK1 PLK3 PLOD1 PLP2 PLSCR1 PLSCR4 PLTP PLXNA2 PLXNA3 PLXNB2 PLXND1 PMF1 PMM2 PMPCA PNISR PNKP PNMA8A PNOC PNP PNPLA2 POF1B POLA1 POLA2 POLB POLD2 POLDIP2 POLDIP3 POLE2 POLE3 POLI POLR1E POLR2B POLR2F POLR2G POLR2I POLR2L POLR3B POLR3C POLR3D POLR3K POP5 POSTN POT1 PPCDC PPFIA2 PPIE PPIH PPL PPM1D PPM1G PPP1CA PPP1R15A PPP1R16B PPP1R37 PPP1R8 PPP2R2A PPP2R3C PPP2R5A PPP2R5D PPP3R1 PPP5C PPT1 PPWD1 PRAF2 PRC1 PRDM10 PRDM13 PRDM4 PREP PRIM1 PRKACA PRKAG1 PRKAG2 PRKAR2A PRKCA PRKCG PRKCSH PRKDC PRKN PRKRA PRMT1 PRMT3 PRMT5 PROCR PRODH2 PRORP PRPF39 PRPF4 PRPF6 PRPH2 PRPS1 PRPS2 PRPSAP1 PRR13 PRR15L PRR5 PRRG4 PRSS23 PRUNE2 PSD PSMA3 PSMA4 PSMA5 PSMA7 PSMB2 PSMB5 PSMB7 PSMB8 PSMC1 PSMC2 PSMC3IP PSMD10 PSMD11 PSMD14 PSMD2 PSMD3 PSMD4 PSMD8 PSMD9 PSME1 PSME2 PSME3 PSME3IP1 PSMG1 PSRC1 PTBP2 PTBP3 PTCD3 PTCH2 PTDSS1 PTGDR PTGER3 PTGES2 PTGES3 PTGS1 PTMA PTOV1 PTPN1 PTPN12 PTPN18 PTPN7 PTPN9 PTPRCAP PTPRF PTPRH PTPRK PTPRM PTPRO PTPRR PTRH2 PTTG1 PUF60 PUM1 PUS7 PVR PWP1 PXN PYGL QDPR QPRT QSER1 RAB13 RAB15 RAB26 RAB27A RAB36 RAB5A RABAC1 RABEP1 RABEPK RACGAP1 RAD17 RAD23A RAD51 RAD51AP1 RAD51C RAD54B RAE1 RALGPS1 RALGPS2 RANBP10 RANBP6 RANBP9 RAP1GAP RAP1GDS1 RAP2A RAPGEF3 RAPGEF4 RAPGEF5 RARG RARRES2 RASSF1 RB1 RB1CC1 RBM10 RBM12B RBM14 RBM15 RBM25 RBM26 RBM28 RBM34 RBM41 RBM48 RBM8A RBPJ RCBTB1 RCC1L RCHY1 RCOR1 RDH11 RECK RECQL RECQL4 RECQL5 REEP4 REEP5 RENBP RER1 RETREG3 REXO2 RFC1 RFC4 RFX3 RFX7 RGCC RGS12 RGS16 RGS5 RHBDF1 RHBDL1 RHEB RHOA RHOC RIC3 RIDA RIN1 RIT1 RLN2 RMI1 RNASEH1 RNASEH2A RND2 RND3 RNF115 RNF13 RNF138 RNF24 RNF25 RNF4 RNF6 RNH1 RNMT RNPEP RNPS1 ROBO1 ROR2 RP2 RPA1 RPA2 RPA3 RPA4 RPAP2 RPAP3 RPGRIP1L RPIA RPL11 RPL14 RPL17 RPL23A RPL27A RPL29 RPL31 RPL32 RPL35A RPL36AL RPL37A RPL6 RPL7A RPLP0 RPLP2 RPN1 RPN2 RPP30 RPRD2 RPRM RPS13 RPS15A RPS23 RPS25 RPS29 RPS3 RPS3A RPS4X RPS4Y1 RPS6 RPS6KA1 RPS6KA6 RPS8 RPSA RPUSD2 RRAGA RRM1 RRM2 RRP1 RSAD1 RSAD2 RSBN1 RSL1D1 RSRC1 RSRP1 RTL8A RTN2 RTN3 RTN4 RUSF1 RUVBL1 RUVBL2 RXRA RXRB RYR1 S100A11 S100A6 S100PBP S1PR4 S1PR5 SAC3D1 SACS SAE1 SAFB2 SALL1 SAMD4B SAP18 SAP30L SAV1 SBF1 SCAF8 SCAMP1 SCAMP3 SCAND1 SCAP SCARA3 SCARB1 SCARF1 SCD SCEL SCN1A SCN2B SCN4A SCN7A SCRG1 SCRIB SCRN1 SDF2L1 SDF4 SDHAF1 SDHB SDHC SEC13 SEC23IP SEC24D SEC61A1 SECISBP2L SEH1L SELENBP1 SEMA3F SENP7 SERBP1 SERPINB1 SERPINB13 SERPINB6 SERPINE1 SERPINE2 SERPINF1 SERTAD3 SETD2 SF1 SF3B2 SFMBT1 SFXN1 SGPL1 SH2D2A SH2D3A SH3BP4 SHANK2 SHB SHCBP1 SHMT2 SHOC2 SHQ1 SIGIRR SIGLEC9 SIRT2 SIRT5 SKIC2 SKIC8 SKP1 SKP2 SLAMF7 SLC11A2 SLC14A2 SLC16A4 SLC16A6 SLC19A1 SLC20A1 SLC25A11 SLC25A15 SLC25A17 SLC25A3 SLC25A6 SLC26A4 SLC27A2 SLC27A6 SLC28A3 SLC29A2 SLC33A1 SLC35E1 SLC35E2B SLC35H1 SLC38A1 SLC38A10 SLC38A12 SLC48A1 SLC4A1AP SLC5A1 SLC5A6 SLC6A2 SLC6A8 SLC75A1 SLC7A5 SLC8A1 SLC9A7 SLCO1A2 SLIRP SLPI SMAD2 SMAD4 SMAGP SMARCAL1 SMARCB1 SMARCC1 SMARCC2 SMARCE1 SMC3 SMC4 SMG5 SMG6 SMO SMYD3 SNAI1 SNAP23 SNAPC1 SNAPC2 SNAPC5 SNCG SND1 SNF8 SNRPA1 SNRPB2 SNRPD1 SNRPD2 SNRPE SNRPF SNTB1 SNW1 SNX17 SNX2 SNX27 SNX4 SNX5 SNX6 SNX7 SOAT1 SOCS7 SOD2 SORD SOS1 SOSTDC1 SOX17 SOX18 SOX3 SP3 SPAG5 SPAG7 SPART SPC25 SPCS1 SPCS3 SPDL1 SPG7 SPINT1 SPOCK3 SPON2 SPR SPRED2 SPTAN1 SPTB SPTBN1 SPTLC1 SPTLC2 SQSTM1 SRM SRP54 SRPX SRRT SRSF11 SRSF3 SRSF5 SRSF7 SSPN SSR4 SSRP1 SSX2IP SSX7 ST3GAL1 ST3GAL2 ST3GAL4 ST8SIA3 ST8SIA4 STAC STAM2 STAMBP STAR STAT6 STAU1 STIP1 STK17A STK17B STK25 STK38L STK39 STMN1 STOML2 STRN4 STUB1 STX11 STX2 STX7 STXBP1 STXBP5L SUCLG2 SUGCT SUGP1 SUMO1 SUPT16H SUPT20H SUPT7L SUPV3L1 SUSD4 SUV39H1 SUZ12 SV2A SVEP1 SYMPK SYNCRIP SYNDIG1 SYNE2 SYNE3 SYNJ2BP SYP SYPL1 SYT17 SYT5 TAB2 TACO1 TADA3 TAF1 TAF10 TAF12 TAF1A TAF1B TAF1C TAF4B TAF5L TAGLN3 TALDO1 TAP1 TASL TASOR2 TBC1D10B TBC1D13 TBC1D16 TBC1D4 TBC1D9B TBCB TBL1X TBL3 TBX5 TCEA2 TCEAL9 TCF12 TCF7 TCF7L1 TCN1 TEAD3 TECR TEK TEKT2 TENT4A TERF2IP TESC TESK1 TEX30 TFAM TFAP2A TFAP4 TFDP1 TFR2 TGFBI TGFBRAP1 TGS1 THADA THAP11 THEMIS2 THTPA TIA1 TIAL1 TIE1 TIMELESS TIMM13 TIMM17A TIMM17B TIMM8B TIMM9 TIMP1 TIPARP TIPIN TJAP1 TKT TLE1 TLE3 TLK1 TLK2 TLL2 TLN2 TLR5 TM2D3 TMBIM6 TMC6 TMCO6 TMED1 TMED10 TMED2 TMED3 TMEFF1 TMEM106C TMEM109 TMEM11 TMEM115 TMEM144 TMEM14A TMEM168 TMEM184C TMEM185B TMEM222 TMEM254 TMEM259 TMEM260 TMEM268 TMEM33 TMEM45A TMEM50A TMEM51 TMEM53 TMEM94 TMEM97 TMPO TMX1 TNFAIP6 TNFRSF10B TNFRSF11A TNFSF15 TNIP1 TNK2 TNKS TNNI2 TOLLIP TOMM20 TOMM34 TOMM70 TOP2A TOP3A TOP6BL TOR1A TOR1AIP1 TOR3A TP53AIP1 TP53BP2 TP53I11 TP73 TPI1 TPM1 TPM4 TPP1 TPX2 TRAIP TRAK2 TRAPPC10 TRAPPC3 TRAPPC9 TRIB3 TRIM14 TRIM2 TRIM21 TRIM24 TRIM36 TRIM37 TRIM46 TRIP10 TRIP6 TRMT13 TRPC1 TSC22D3 TSFM TSKS TSN TSNAX TSPAN1 TSPAN2 TSPAN3 TSPAN31 TSPAN4 TSPAN6 TSPYL5 TST TTC1 TTF2 TTLL7 TTYH1 TUBA1A TUBB TUBB2B TUBB3 TUBB4B TUBG1 TUBG2 TUFM TUSC3 TWF2 TWIST1 TXLNA TXNDC15 TXNL4A TXNRD1 TYMS U2SURP UAP1 UAP1L1 UBAC1 UBAP2L UBE2A UBE2B UBE2C UBE2K UBE2M UBE2N UBE2S UBE2W UBE3C UBL3 UBP1 UBTD1 UCHL5 UFM1 UNG UPP1 UQCR10 UQCRFS1 UQCRH URI1 URM1 UROS USO1 USP1 USP19 USP22 USP25 USP32 UTP18 UTP3 UXS1 VANGL1 VAPB VAT1 VBP1 VCP VDAC1 VDAC2 VEGFA VGLL3 VIM VNN1 VOPP1 VPS13C VPS13D VPS28 VPS35L VPS4A VPS9D1 VRK1 VRK2 VWA1 VWA8 VWF WAC WARS1 WAS WASF2 WASHC4 WDCP WDHD1 WDR18 WDR25 WDR37 WDR43 WDR45 WDR77 WDR82 WDR91 WDTC1 WHRN WIPF2 WRN WWC1 XAB2 XBP1 XPA XPO1 XPO7 XRCC4 XRCC5 XYLT2 YARS2 YBX3 YEATS4 YME1L1 YRDC YTHDC1 YTHDF2 ZBED2 ZBP1 ZBTB22 ZBTB48 ZBTB7B ZC3H12A ZC3H13 ZC3H3 ZC3H4 ZCCHC4 ZDHHC24 ZDHHC4 ZDHHC6 ZER1 ZFAND3 ZFP2 ZFP30 ZFP69B ZFPL1 ZFYVE21 ZHX2 ZHX3 ZKSCAN3 ZKSCAN5 ZMYM2 ZNF117 ZNF140 ZNF142 ZNF175 ZNF195 ZNF225 ZNF235 ZNF236 ZNF250 ZNF264 ZNF276 ZNF281 ZNF282 ZNF302 ZNF318 ZNF354A ZNF385D ZNF430 ZNF432 ZNF440 ZNF451 ZNF506 ZNF562 ZNF580 ZNF609 ZNF668 ZNF671 ZNF711 ZNF74 ZNF804A ZNF813 ZNF821 ZNHIT1 ZNHIT3 ZPR1 ZRSR2 ZSCAN31 ZWINT ZXDC
